Paper: PMC8044218
Source: Rummagene, which extracts columns of genes from supplementary tables. Genes are given as human symbols even where the study used another organism, and not in the table's order.

Column: 41598_2021_86395_MOESM7_ESM.xlsx-Sheet1-Unnamed_2
Caption: S5 online. L1PA2 transposons harbouring TSSs of up-regulated transcripts are summarised in Supplementary Table **S6**  Supplementary Table S6
Genes (13): ANKDD1B, BCAS3, ELAPOR2, MET, SIL1, IBSP, RABGAP1L, SELENOK, SYT1, PPP1R1C, GNGT1, CFAP144, RFTN2
